Paper: PMC10796008 (part 2 of 3)
Source: Rummagene, which extracts columns of genes from supplementary tables. Genes are given as human symbols even where the study used another organism, and not in the table's order.

Column: pone.0291995.s003.xlsx-common_up_genes_AD_v_models-M243A_MAPT_mutation
Genes (214): ITGB5, PIK3CG, MS4A6A, ACADVL, FGFRL1, BMPR1B, ARAP1, MTMR11, ROM1, PPP1R18, PARP9, SYK, ITPRIPL2, PTPRC, FBLN1, SMC3, PBXIP1, VAMP8, C1R, CLU, TLR2, IGFBP5, GLTP, LCP1, IFNAR2, SNAP23, STAT3, NPL, MYO1F, SPARC, IL13RA1, INPP5D, CD44, HCLS1, ATOH8, ECHDC2, TRIM22, SZRD1, GSN, FXYD5, SLC14A1, EFEMP2, CSRP1, LTBR, PDLIM5, RAB29, SLC39A1, RFTN2, MAPKAPK2, ITGB2, FOXC1, CMTM3, FCGRT, LCAT, CD151, PTTG1IP, INPPL1, GYPC, MOB3C, POGLUT3, IFI16, SLC1A5, TCF7L2, EPHB4, FAM111A, SLC25A18, DOK1, PLEKHO2, ID3, IRF5, SIPA1, LAMP2, APLNR, ZIC2, ABCA1, TAP1, CDK2, PLIN2, COL1A2, SERPINA3, CERS2, COL27A1, SNX33, C1QA, ARHGAP45, TAGLN2, HVCN1, CAPG, ANGPT2, ARHGEF40, NUAK2, P2RX7, IL10RA, TEAD3, CXCR4, NCF4, DDR2, S100A6, UNC93B1, C4B, TRIM47, FCGR2A, BNIP2, PALLD, BGN, TSPO, RRBP1, CSF1, TGFBR2, ABHD4, CYBA, LAPTM4A, TRABD, VASP, CLIC1, CLEC7A, GFAP, OGN, HSPB8, ARHGAP17, TNFRSF1A, MSR1, DDAH2, DHRS3, C1QC, MFAP3L, SOWAHC, MSN, CAPN2, KANK2, NFE2L2, IRF7, AEBP1, B4GALT1, CNN3, MT1A, SLFN11, CFLAR, LAT2, RUNX1, FANCC, RHOC, NECAP2, CASP6, TMEM150A, SYNGR2, NFKB1, STOM, MSX1, SLC43A3, FGR, SOX13, NPC2, SQOR, LRP4, KCNJ10, FOXD1, LEF1, RELA, SLC44A1, TRIOBP, EVA1B, KIF1C, GDF11, ENTREP1, EMILIN1, CDC42EP4, TM4SF1, TCIRG1, LTBP3, LRIG1, DAB2, NFIA, NUPR1, RUFY1, COL8A2, ANP32B, GSDMD, TCF3, KIAA0930, NIBAN2, AQP4, TYROBP, TNFRSF1B, CLEC5A, ARHGAP9, TNS3, ITGB1, ACSS1, H2AJ, SLC15A3, EPHX1, STEAP3, ADGRG1, RARRES2, PADI2, FZD7, RIPOR3, TP53I13, RAB13, KLHL6, DBI, PSD2, SLC38A2, SLC12A4, SLC11A1, RGS1, A4GALT, TGIF1, QDPR, TMEM47, MYO10, CGN, ITGA6

Column: pone.0291995.s003.xlsx-common_up_genes_AD_v_models-m353_5XFAD
Genes (195): UNC93B1, DDAH2, MYO1F, RHOJ, VAT1, MFAP3L, SLFN11, TLR2, TAGLN2, NECAP2, MSN, PTPRC, PARVG, S100A6, PLOD1, HSD17B7, RRBP1, CLU, SPARC, MSR1, SELENOP, EEF1D, ARAP1, SLC44A1, SLC39A1, TRIM22, SLC39A11, C1QC, IL10RA, CEBPD, SERPINA3, TEP1, IRF5, FCGR2A, GNA13, ARHGAP9, GLTP, GNG5, SUN2, PDLIM4, RNF213, STAT3, MFNG, NFATC1, PPP1R14B, HCLS1, RUNX1, SLC43A3, PBXIP1, IRF7, RNASE4, ANXA2, TRIM56, TNFRSF1A, CLIC1, CLEC7A, PHYHD1, MAPKAPK2, NPL, PARP9, GNA12, IGFBP5, C4B, TCIRG1, TAP1, SLC11A1, S1PR3, CD44, RIN3, SOAT1, ANGPT1, IL13RA1, RAB29, ENTPD1, ILK, PADI2, CASP4, TRIM47, ANP32B, SLC1A5, VASP, PLCE1, TNFRSF1B, ARHGAP45, PARP10, CLEC5A, CSF1, GALNT15, SPP1, ZNF217, ITGB2, CMTM7, SRGN, LAMP2, ELOVL5, RELA, FGFR1, MT1A, TLR4, PLEKHF2, LHFPL2, SCRIB, FGR, TAL1, PELI2, LRIG1, GNG12, CYBRD1, HVCN1, SLA, NPC2, DOK1, CAPG, SLC7A7, SLCO2B1, LAT2, SLC9A9, INPP5D, RGS1, IFNAR2, NFE2L2, MS4A6A, FGFRL1, CXCR4, PLIN2, DBI, HLA-DMA, BMP2K, ITGA5, ALOX5AP, CYBA, S100A4, CD151, TSPO, SLC14A1, HS1BP3, NCF4, NFKB1, ITPRIPL2, ITGB5, RASSF4, GFAP, GPSM3, ITGA6, TNS3, COL27A1, NEK6, DHRS3, SYK, PRCP, TGIF1, RNASET2, IGDCC4, RHBDF1, PIK3CG, B4GALT1, C1QA, ELF4, PLXDC2, IL4R, FGF2, ERBIN, SZRD1, LAIR1, KLHL6, PSAT1, CMTM6, ABHD4, PTTG1IP, LTBR, SALL3, CNN3, PILRA, GSDMD, ANXA5, CMTM3, AQP4, CCDC88B, LCP1, FAM111A, P2RX7, MOB1A, RHOC, SYNGR2, ABCA1, SLC15A3, C1orf162, PPP1R18, SOX9, IFI16, INPPL1, PIK3AP1, SIPA1, TYROBP, GSN

Column: pone.0291995.s003.xlsx-common_up_genes_AD_v_models-m334_gnas_cond_KO
Genes (114): FAM111A, HMG20B, G3BP1, ITGB2, CDK2, SLFN11, CXCR4, UHRF1, PPP1R18, HSD11B2, SHMT1, ZFHX3, ITGB1, PIM1, C4B, SMO, TYROBP, DDR2, KIF7, PTBP1, IFI16, ANLN, MFNG, SPATA13, LBR, FCGR2A, RASSF4, CNN3, SYK, TAGLN2, CCL2, ARL6IP6, CP, TGIF2, CLEC7A, CSRP2, GSDMD, SEPHS1, SPG21, NPC2, MS4A14, ACTL6A, B4GALT1, DDAH2, C1QC, EFNA4, NFIA, ATP6V0E1, POLA1, TP53INP1, EZR, CHSY1, RUNX3, CMTM3, UNG, PCDH18, MS4A7, PRKD3, S1PR3, MSR1, TEAD2, ANP32B, TEAD1, CDK2AP1, DDX39A, SPP1, PIDD1, YBX3, PPIC, RBM38, H2AJ, SERPINA3, CARHSP1, ANTXR2, PTPRC, HMGN5, KIAA1755, GLI2, NFIB, MS4A6A, RPS27L, FBXO32, ZNF217, LAMA5, NDE1, PDGFA, CDKN2A, SMARCC1, SLC15A3, POU3F2, TNFAIP8, CKS1B, CBFB, PGF, MAP3K20, TGIF1, MOB1A, RGS1, SMTN, TEX14, NEDD1, PHF21B, CASP4, C1QA, MAPRE1, PPP1R14B, SLC43A3, PSAT1, BAZ1A, DPYSL3, VAT1, UNC93B1, TCF3, DYNLT1

Column: pone.0291995.s003.xlsx-common_up_genes_AD_v_models-M199A_infection_with_sporadic_Creutzfeldt-Jakob
Genes (225): ARHGAP9, NINJ1, ATOH8, PPP1R18, SLC38A2, S100A6, VAMP8, NEK6, ARRDC4, SLC44A1, KLF4, PHYHD1, MSR1, SOAT1, CPM, SHMT1, TRIP6, IRF2BP2, SPARC, CPQ, TOB2, ROM1, TNFRSF1A, KLHL6, CHPT1, SOX9, PYROXD2, BDH2, MCL1, TUBB6, CD44, KCNJ10, CEBPD, GLI2, IGFBP5, HSPB8, PSAT1, AEBP1, SLC43A3, MUC1, IL1R1, NFATC1, C1QC, FZD7, ADAMTS1, CAPN2, GJA1, CSRNP1, NPL, ANGPT1, SYNGR2, MT1A, RAB20, CNN3, TP53INP1, AQP4, GLIS3, ITPKB, LTBR, MERTK, SLC39A1, USP53, ATP6V0E1, LATS2, EZR, TNFRSF12A, PARVG, HMGN5, ERBIN, RHOJ, PDLIM4, GADD45G, TJP2, SLC7A2, STOM, SOWAHC, PBXIP1, CNKSR3, CXCR4, CLU, HSPA2, SLC1A5, MSN, MAML2, NXN, FAM107A, IRF5, NPC2, PLEKHF2, RAPGEF3, TEAD1, TYROBP, SERPINA3, ITPRIPL2, C4B, SLC39A12, KIF1C, FAS, INPP5D, TAGLN2, B4GALT1, IFITM2, ARHGAP45, PADI2, BAG3, RIN2, TGIF1, ADIPOR2, SCARA3, PFKFB3, FGFR1, NCF4, PALLD, CYBA, WFS1, EMP1, SPP1, TRAM1, CDH23, PLEKHF1, C1QA, AFF1, DDIT4, TNS3, BCL6, DOK1, MAPKAPK2, EFEMP2, TRIP10, STK3, SZRD1, HSPB1, TNIP2, GFAP, RHOC, LRIG1, PLXDC2, EPHX1, SLC14A1, ITPRID2, ID3, GEM, CERS2, ABCA1, FSTL1, SEC14L4, ANXA1, RHBDF1, HIF3A, ZCCHC24, ITPK1, NDE1, LHFPL2, PGF, DBI, CLEC7A, SORBS1, PLCE1, TMEM47, CD109, FXYD5, BMPR1B, ADGRG1, CBFB, CEBPB, CYBRD1, ABHD4, SLC11A1, RELA, QPRT, FCGR2A, MYOF, EPCIP, SLC6A12, FGR, NPC1, ANXA2, GSN, RIN3, ITGB2, ARID5A, GLTP, LAMP2, TMEM43, ARRDC2, SLC15A3, SGK1, CAPG, SRGN, PELI1, RHBDF2, CMTM3, TLR2, ACACB, RGS1, TNFRSF1B, CDKN1A, GPC4, CSF1, FKBP5, STAT5A, LRP10, SLC25A18, S100A4, ITGB5, MFAP3L, STAT3, TCIRG1, KLF15, NPAS3, TAL1, BHLHE41, LAMB2, CSRP1, TGFB2, ENTREP1, MS4A7, RBM47, FBLN1, NFKBIA, DGKG, MAP3K6, GALM, NOTCH2, GNA13

Column: pone.0291995.s003.xlsx-common_up_genes_AD_v_models-Gene_symbol
Genes (855): CKS1B, FCER1G, DOK1, PBX3, CLEC5A, ELF1, ANGPT2, CCDC102A, YBX3, PLOD1, BACE2, GAB1, PDLIM5, RASL12, MDFIC, DNAI4, ITGB1, PGF, CD99, CERS2, PM20D2, BCL2, CCDC88B, ARHGEF10L, EFNA4, PLIN3, NIBAN2, FYCO1, TRIOBP, TNFRSF1A, LIMS1, ACSF2, HMGN5, NPC2, FAM107A, HIF3A, METTL17, IGDCC4, IFITM2, GLI2, EPCIP, POGK, PARVG, CBFA2T2, GADD45G, RO60, CALML4, TNFAIP3, SYNM, GPRC5B, TJP2, FOXN3, NACC2, TEX14, DLC1, SLC12A4, TGIF1, TRIM5, NPAS3, SLC43A3, MYH11, ANLN, LRRC32, SERPINA3, CAVIN1, SUPT20H, LAMC1, ARRDC2, TEAD2, DNALI1, BMPR1B, ELOVL5, RASSF8, CGNL1, TGFBR1, RUNX1, ICE2, DNAJC1, TNFRSF10B, RFX2, IL4R, ITGB2, TYROBP, RNF130, C1QA, ARHGEF40, UNG, PREX1, YAP1, ACTL6A, USP53, PHF3, PTTG1IP, ANO6, SOAT1, TNFAIP8, TBL1X, RBM38, FBLN1, GKAP1, HNRNPH3, TMEM216, COL27A1, HGF, SOX9, PSD2, SPECC1L, RAB27A, HOMER3, WFS1, FAM107B, FOXD1, NOTCH1, SLC5A3, PXN, MOB1A, MAPRE1, SUN2, LAT2, CRTAP, CD163, CAPN2, RXRA, LTBP3, SNX33, PLTP, DOCK5, EZR, CD109, SRPX, SLC7A11, TNIP2, CEBPD, MUC1, AK1, EMILIN2, P2RX7, CD44, CHPT1, CNKSR3, CLIC1, TMEM176A, ACADVL, ARAP1, PARP10, ZC3HAV1, GALNT15, PADI2, BGN, DOCK1, GJA4, AFF1, CNN3, MAVS, TAP1, TAL1, AKAP13, DBI, TBC1D2B, OSBPL11, DDIT4, SLC25A18, IGFBP5, SMC3, MICALL2, IFITM3, CTBP2, RAMP1, CASP6, NFKB1, FAM111A, GALM, HVCN1, DAB2, NEO1, HSD17B7, PARP9, EBF1, DDAH2, CTDSP2, NEDD1, DAAM1, GYPC, ITGB4, MEGF10, RBPMS, SELENOP, PLEKHO2, TGM2, SP1, HS1BP3, NINJ1, SPART, PEAR1, VCAN, CYBRD1, ITGA6, SREK1, STOM, IRF7, BMPR1A, NXN, MCL1, LRRC8A, FKBP5, PLXNB1, HSD3B7, MFAP3L, FGF2, FGFR1, PMFBP1, HSPA2, MID1IP1, CTSH, OSMR, GLIS3, TGFBR2, PDLIM1, SPG21, TNS3, WLS, YBX1, TCAP, SLC15A3, FBXL7, CDK19, SRGN, NFE2L2, CFLAR, CDH23, NOTCH2, MAP4K4, ACKR3, TCF7L2, FBXO32, GPC4, ZFP36, SNAP23, IL6R, PRCP, RAB29, SMTN, GPT2, MS4A6A, BTG1, ZFP36L2, TEAD1, SH3BP4, RHBDF2, AK3, SRPX2, TMX1, TCF3, LEF1, GLTP, C4B, ECM2, SEPHS1, IKBKB, RAB3IL1, RGCC, VIM, SGK1, TMEM43, TNFRSF11B, YES1, INHBB, SLC6A12, STXBP4, RELA, SLC3A2, SMO, NDE1, RGS1, MAP3K5, APLNR, MRAS, TAB2, ZNF395, TGFB2, HEYL, EGFR, ADAM33, ITGB5, VASP, SALL3, CPQ, RELL1, GEM, PARD3, CDC42EP4, RIPOR3, COL8A1, EVA1B, SMAD5, DDX39A, RAB13, ZNF217, NFATC3, EMP3, TMEM176B, NFKBIA, SOX2, FLNC, RARRES2, RUNX3, FAS, RASSF4, PLIN2, PDGFA, FLI1, CCNG1, RAPGEF3, CARHSP1, CGN, ZNF24, STAT3, GABPA, GPNMB, ATP6V0E1, KTN1, MSN, ARHGEF10, FAT1, LPP, TNFRSF1B, IFNAR2, PKD2, SLC39A12, TCF7L1, IL1R1, FOXJ1, HEPH, IFI16, NEDD4, GNA13, KLHL6, RIPK1, CMTM6, SHMT1, PIM1, KLHL24, SLC39A11, KIF7, TLE4, MAPKAPK2, TNPO1, FRMD6, FGFRL1, TRIM47, LHFPL2, LAMP2, PHF21A, FGR, CCL2, SQOR, TM4SF1, ELK4, MFNG, GNG5, SLC16A9, SERPINH1, PBXIP1, EEF1D, QDPR, SEPTIN8, LRP10, EPHX1, PLEKHF1, SWAP70, CNPY4, PLXDC2, GPR146, TBC1D1, TGFB1I1, BOC, HSPB1, ACSS3, SLC2A1, ADIPOR2, PPP2R1B, MYO10, ACACB, MYO9B, RP2, RORA, CYBA, SLC1A3, RHOJ, KLF15, ZNF423, IRF2BP2, MECOM, DDR2, RNASE4, SPP1, RHBDF1, FCSK, PLA1A, SPARC, PXDC1, EPS8, TUBB6, PAWR, SLC7A7, FCGRT, AQP1, SLC1A5, AGO3, MS4A14, GDF11, ENTREP1, SPR, EMILIN1, LAMA2, S100A10, EFEMP2, AQP4, DTNA, LAIR1, LAMB2, BAZ1A, CDK2AP1, PILRA, PPIC, CLIC4, ANKZF1, TP53INP1, DGKG, PLEC, ASXL2, NECAP2, TNS1, EYA2, DOCK6, ALOX5AP, COLGALT1, FXR1, RHOC, PHYHD1, C1orf162, FMNL2, MAFF, G3BP1, MAP3K20, C1S, CDKN1A, SLC39A1, PLCE1, PRKD3, SALL2, VEZF1, ITPRIPL2, COBL, PDLIM4, AHCYL1, KIAA1755, ENTPD2, TRABD, ASPH, RNF213, TSPO, ARHGAP42, CMTM7, CFI, MOB3C, AXL, RIMKLB, PLEKHA4, SLC9A9, CLEC7A, KCNN3, WWC1, PLSCR4, B4GALT1, MT2A, ANXA1, SIPA1, POLA1, CNIH4, KIAA1958, STAG1, TSPAN6, ABHD4, BDH2, LCAT, EMP1, TXNIP, ITM2C, CALD1, INPPL1, CP, LAMA5, TGFBR3, FZD7, RBM4B, MRGPRF, CLU, SYK, CDK2, CDKN2A, LZTS2, CEP104, P4HA2, MAP3K8, S100A4, PTPRC, ISYNA1, ID3, PHF21B, NUAK2, KAT6A, ZFHX3, LBR, QPRT, LRIG1, TLR2, ABCA1, TRPS1, SOX13, DPYSL3, RRBP1, PMP22, TEAD3, IQGAP1, ARHGAP45, HCLS1, KLF4, GNG12, PELI2, BAG3, SLC7A2, PLBD1, MYOF, BBOX1, ABCC4, ITPRID2, CPM, RESF1, POU3F2, ASCL1, IFNLR1, TRIM56, SDC2, NEK6, IL18, LCP1, CSRNP1, RHOQ, TBX3, C1QC, SLC11A1, PTH1R, ITPK1, ARHGAP9, KCNE4, FYN, COLEC12, ARL6IP6, EDA, PTMA, SOWAHC, GRAMD2B, SMARCC1, COL1A2, MS4A7, SERPINB6, CAPG, SSH3, TTC28, MT1A, ABLIM1, CRB2, PDGFRB, TRIP10, AMER2, TUT7, S100A6, TTN, BMP1, WDR20, ITGB3, DDB2, SAMD4A, KANSL1L, FRYL, CSRP1, CD151, UNC93B1, GNA12, NAV2, S1PR3, PRKX, RPS27L, PLOD2, SZRD1, FOXC1, TNFRSF12A, PELI1, IL13RA1, MLKL, GFAP, PLPP1, IL6ST, PRELP, MYH9, GSN, FSTL1, PHGDH, TLR4, ELF4, VSIR, MSRB3, EFEMP1, RIN3, CSRP2, PRKD2, ABI3BP, ANP32B, MGST2, PPP1R14B, NADK2, ILK, NEK7, P3H2, KLF6, TMEM170A, RPGR, SYNGR2, SLC12A7, STAG2, NFIB, MAP3K6, PFKFB3, ITGA5, WIPI1, CLK3, ZFP36L1, PSAT1, WTAP, AHNAK, ROM1, LIMK2, ZIC2, RBPJ, NPC1, CEBPB, ZIC1, NKTR, STEAP3, ADD3, ENAH, JDP2, CCDC80, CLK1, STAT5A, MSR1, VASN, CMTM3, FCGR2A, STON2, TRIM8, BNIP2, PIK3CG, LLGL2, ZBTB20, ACSS1, CD53, KIF1C, LMNA, HBP1, HMG20B, NUPR1, LTBP1, ITGB8, BMP2K, CSF1, FOXO1, HSD11B2, RUFY1, FAM114A1, CASP1, ARHGAP17, GJA1, PTPN21, RNF135, TCIRG1, FNDC3B, FXYD5, MAF, FAM89A, EPHA2, TEP1, CBFB, SIX5, KIAA0930, SLC38A2, ANTXR1, PCDH18, ARAF, BIRC3, GOLIM4, PRDX6, LRCH4, LTBR, HLA-DMA, PALLD, TGIF2, LATS2, TES, BCL6, OGN, PTBP1, MAML2, ATOH8, TRAM1, SDC4, ATL3, ECHDC2, GATM, POGLUT3, ID4, ACBD5, FAM181B, HLA-DRA, IFI30, ERBIN, PAX6, ITPKB, PPP1R18, AEBP1, TP53I13, ENTPD1, SEC14L4, SLA, CXCR4, HEXD, NFATC1, KLF2, NPL, RFTN2, SERTAD3, QKI, ARRDC4, STX11, BHLHE41, KCNJ10, ENTR1, C1QB, NCF4, SAV1, SLCO2B1, SLC14A1, BANP, ADAMTS1, SLC25A20, PRP4K, ROCK1, TBXAS1, SLC22A5, SNRNP48, FANCC, GSDMD, RBM47, C3AR1, HEBP2, LAPTM4A, NR2F1, MTMR11, RREB1, PIK3AP1, GPSM3, MSX1, IL10RA, TOB2, SORBS1, SLFN11, PLEKHF2, PYROXD2, EMX2, CHST3, PAK2, CAVIN2, KANK1, SCARA3, VAMP8, PCBP2, ADH1A, TRIM22, SASH1, MYO1F, CASP7, TIMP3, PIDD1, LAPTM5, ELK1, TAGLN2, MERTK, ANXA2, TMEM150A, COL8A2, ANXA5, WWTR1, LRP4, DSE, CHST14, INPP5D, MPZL2, IRF5, CRYAB, HEY2, MIER1, ANGPT1, RASGRP3, TMEM47, VAT1, H2AJ, DHRS3, DDIT4L, TRIP6, NFIA, SOCS4, CHSY1, SMOX, FERMT3, DYNLT1, EPHB4, BCAT2, RNASET2, ADGRG1, IGF2BP2, TMEM39A, RIN2, FMO4, ARID5A, SPATA13, STK3, SPTSSA, RAB20, KANK2, ZCCHC24, HSPB8, PTPN13, ANTXR2, PPP1R3B, C1R, FXYD3, ZIC3, SLC44A1, RFX4, CASP4, SCRIB, A4GALT, SSPN, UHRF1

Column: pone.0291995.s003.xlsx-common_down_genes_in_AD_v_model-m328_app_ps1
Genes (276): OLFM3, SLIT3, TSPYL1, SYP, NOL4, CAMKK2, KCNV1, NDEL1, SYN1, SLC9A6, CYRIA, ST6GAL2, ARHGAP20, PLK2, RBFOX1, NDRG4, GAS7, LIN7B, CHGB, ATP6AP2, BTBD10, TTC19, B4GALT6, GPRASP1, TOX, ACTR3B, PJA2, STXBP1, RTN1, MYL12B, PTPRR, NEFL, CDK7, SEZ6, PARM1, HIVEP2, PACSIN1, GALNT17, GET1, NRXN3, OGFOD1, SCN8A, PGM2L1, SVOP, ATP2B3, NRN1, APBA2, VSNL1, CX3CL1, TRIM9, ATRN, PCSK1, ATP2B1, TAFA1, FEZ1, LRRTM1, TMEM121B, TSPAN5, LARGE1, GOT1, DNM1L, DHX36, SNAP25, SLC39A10, CACNB1, HOMER1, ZMAT2, CCDC184, GABRB3, GAD1, GRIA3, ST8SIA5, ATP2B2, ANKS1B, RASAL2, HAGH, GRM3, NAP1L2, OLA1, PLD3, PCMT1, SUB1, YWHAH, DLGAP1, ACTR10, ATRNL1, SKP1, CYFIP2, UBE2N, ATP2A2, BCL11A, PPP2CA, RASGRF1, ATP1B1, KCNC2, PTPRN2, SEPTIN6, GPHN, PFN2, DUSP4, HPRT1, DYNC1I1, RTN3, RASGRP1, GABBR2, ELAVL4, MICAL2, SCN3B, ATP6V1D, RGS4, R3HDM1, SCG2, DLG3, HCN1, ROBO2, MLIP, SYT5, RAB3C, OPCML, CNTNAP2, OCIAD2, OCIAD1, NPTN, NEUROD6, MDH1, ANK3, ARF3, LINGO1, NECAP1, GPR158, TUBA4A, KCNF1, SPRN, KIFAP3, CNKSR2, GLRB, ATCAY, CD200, LRRC8B, SYNJ1, FAR2, MAL2, PAFAH1B1, PPP3CA, CKMT1A, EPB41L3, ARMCX5, GDAP1, PRMT8, MCTS1, FBXW7, KALRN, ZNF365, RAP1GDS1, PLCB1, SORCS3, ITFG1, KCNQ3, ANO3, STXBP5L, FGF12, PCLO, LNPK, CAMK4, GABRA1, BNIP3, SLC8A1, BDNF, NME1, SERPINB8, XKR4, ARMCX4, DDX10, SYT1, CHRM1, GPR22, FRMPD4, PAK1, CACNG3, SLC60A1, ISCA1, SV2B, DDX25, MYT1L, CDH8, PAK3, LANCL2, NSG2, NAP1L3, RRAGB, SUCLA2, NEGR1, PRKCB, CPLX1, SPRYD3, KCNB2, PLPPR5, TERF2IP, RAB6A, CSMD1, ATL1, GPM6A, PPME1, CHP1, TOMM70, KCNIP4, KRT222, LRRC49, BEX2, MOAP1, RGS7, TMEM70, TRUB2, KCNAB1, ST6GALNAC5, ARHGEF9, ATP6V1G2, VGF, SLC6A17, PPP2R2B, RGS7BP, ABCE1, SERPINI1, PTPN3, PNKD, RNMT, CCDC85A, CADPS, FAM131A, RTN4, GABRG2, DUSP6, ADAM23, MAPK9, MAPK8, ENC1, DCLK1, UQCRC2, DPP6, NPTX2, NGEF, ENSA, HSPA12A, DIRAS2, VDAC1, UBE2W, SCG5, AKAP11, YWHAZ, EPHA5, MFSD6, PPFIA2, PCNX2, CREG2, NSF, DLD, FKBP3, SCN2A, GAD2, GRIA2, GRIA1, FHL2, EPHA4, AKAP6, MAP1B, SLC25A14, ATP5PB, TCEAL5, INA, YWHAG, PPP3CB, HPCA, ADCYAP1, PPP1R7, CRYM, DLAT

Column: pone.0291995.s003.xlsx-common_down_genes_in_AD_v_model-m292_gfap
Genes (271): FRMPD4, CELF4, TRO, PPME1, TMEM178A, NECAP1, NDUFA10, PAK1, ACSL6, DNAJC18, SERPINB8, TUBG2, MDH1, CLSTN3, NMNAT2, GOT2, KCNIP4, PRKACB, RGS7, R3HDM1, EPHA5, RGS7BP, FGF12, ACTR3B, PARM1, SLC17A7, C2CD2L, MLLT11, PPP3CB, DLGAP1, SCN8A, CCDC85A, PDE2A, DIRAS2, SLC6A1, SYN2, LGALSL, RPH3A, USP11, ARPP21, KIFAP3, ATP6AP2, ACO2, DLAT, NPTN, RUNDC3A, GABRG2, NAP1L3, ADCY1, DCLK1, ICA1, YWHAH, ACOT7, SYT1, DPP6, PITPNA, CDH8, GABRB3, TPGS2, SPRN, SERPINI1, SEPTIN6, GPR22, SCN2B, GPM6A, FAM234B, NAP1L2, SCN2A, ATP2B3, RGS4, DLG3, GLRB, EPHA4, CREG2, RAB2A, SNAP25, LARGE1, RBFOX1, STMN3, SV2B, GPHN, SV2A, TTC19, TOMM20, PDHB, NSG2, GOT1, BEX2, LRRC7, TRIM37, HCN1, KRT222, LANCL2, ARHGEF9, PAK3, ATP5IF1, KCNB2, INA, OPA1, FKBP1B, UCHL1, RIMS1, PLCB1, OSBPL10, PPP1R7, CYCS, RTN3, NAPA, SYP, CCKBR, ATP6V1A, KIFC2, PDPK1, PPFIA2, ATP5F1C, RASGRF1, TSPYL1, CYFIP2, MAL2, PRKCZ, NRIP3, PJA1, ATP6V0E2, CNTNAP2, VEZT, SLC8A1, ANO3, RUNDC3B, HABP4, BMERB1, PLPPR5, FGF13, NREP, HOOK1, PLD3, MLIP, ANKS1B, CKMT1A, AP3B2, NGEF, EPB41L3, RASGRP1, FAIM2, HSPA12A, KCNC2, ATP5F1B, NDRG4, B3GALT2, NDUFV2, CRMP1, EEF1A2, BNIP3, SCG2, ATCAY, ADD2, COX7A2, BASP1, BRSK2, TUBB3, GRIK2, VSNL1, FGF14, MGST3, STXBP1, GPR158, KIAA0513, ELAVL4, ARHGDIG, NRXN1, COXFA4, RRAGB, UTP14A, GABRA1, NOL4, CAMK4, FBXL2, GNG3, FAR2, DMXL2, ATP6V1G2, ZNF365, SYNGR3, LIN7B, ATP5MC1, LDB2, CNKSR2, TUBA4A, CADPS, ENO2, OPCML, EPM2AIP1, BRINP2, GAD1, OLFM1, GPRASP1, NEFL, MAPK9, LZTS1, PPP3CA, ATL1, ROBO2, UQCRC2, CYRIA, NAP1L5, TUSC3, ATP6V1D, STMN1, RIMBP2, PCMT1, RAB3C, APOO, CDH13, SYT5, ATP1B1, MAP2K1, STXBP5L, XKR4, SCG5, NEGR1, DPP10, KCNIP3, ATP6V1B2, MPPED1, PGM2L1, HECW2, COX7B, C14orf132, PPP2R1A, GDAP1, OXR1, OGFOD1, PHF24, KALRN, UBE2V2, KCNAB2, PTPRN2, QTMAN, CPLX1, WDR7, FBXW7, DDX25, SNCA, SUB1, CA10, SYNJ1, COPG1, GRIA3, MFSD6, ITFG1, DYNC1I1, ELAPOR1, GDI1, PLEKHB2, GABRA2, TSPAN7, RTN1, NKIRAS1, ARHGAP20, NCALD, NIPSNAP1, ST6GALNAC5, GRM3, KCNJ3, CALY, MAGED1, MAPK8, ASTN1, DNM3, ENC1, OLFM3, PFKM

Column: pone.0291995.s003.xlsx-common_down_genes_in_AD_v_model-m83_bulbectomized
Genes (72): PPP2CA, ATP5IF1, NAPA, SLC25A27, FAIM2, C5orf22, CHRM1, PARM1, RITA1, CPLX1, TLN2, SNCB, PLAAT1, MAST3, CORO2A, SLC60A1, UNC13A, EPHA4, RAB15, CAMK4, MAPK8IP3, PEX16, CACNG1, MCAT, ARHGAP20, UBE2V1, BNIP3, KCNAB2, PFKM, RTN3, MAD2L1BP, PPCS, PPP3CA, CCKBR, SEZ6L2, ATRNL1, ATL1, KLHL35, PRDM2, DHRS11, ANK3, CDH13, SLC17A7, KCNC2, CAMK1G, PRKACB, MAPK8, PPP2R2C, ICA1, LIN7B, MRPL37, TBC1D7, SMYD2, SYT11, VSNL1, EMC1, SCN8A, STXBP1, SPRN, ATG7, RIPOR1, OGFOD1, FGF14, STX1A, SLC8A2, UBQLN2, DOP1A, RASGRF1, SLC6A17, KCNJ3, KCNIP4, CDK5R2

Column: pone.0291995.s003.xlsx-common_down_genes_in_AD_v_model-m141_pws
Genes (51): KCTD13, FXYD7, RNF187, FNDC4, P4HTM, ARHGDIG, SLC25A22, C2orf80, ACTN2, FABP3, TAFA1, FKBP1B, CARTPT, ME3, UCHL1, ALKBH6, WIF1, TCEA2, NIPSNAP1, VEZT, CA10, OCIAD2, FAM131A, RASL10A, FBXL2, LINGO1, WDR54, CITED1, CRYM, CACNG1, OPN3, C1QTNF4, GARNL3, MLIP, DUSP28, STAT4, NDUFB5, SLC25A14, EMC9, CHRM1, TPGS2, OXCT1, LRRC73, C1orf115, RIIAD1, TUBA4A, HSPB3, CSMD1, CISD1, CHCHD6, CDK5

Column: pone.0291995.s003.xlsx-common_down_genes_in_AD_v_model-m102_grid2
Genes (185): FBXW7, MGST3, ARPP21, FGF12, NCALD, KLC1, MICAL2, RAB2A, FAM131A, TUBG2, VSNL1, KCNIP3, ACTB, CDH8, GABRB3, COG8, AIG1, RNPS1, TOLLIP, CLTB, GDAP1, PNKD, CYFIP2, KCNJ3, MPP1, MRPL1, NAP1L2, ELOC, SEPTIN6, CA10, CAMK4, KIAA0513, RAB6A, PPP1R11, PACSIN1, PPP3CB, TOMM70, TUBB3, UCHL5, PRKACB, TMEM35A, PAIP1, INA, NPDC1, TMEM163, ATP5F1A, CFL1, CX3CL1, PPP3CA, PSMD7, STXBP1, USP13, UBLCP1, POLDIP2, RPH3A, GPI, GPHN, ISCA1, RASGRF1, EIF4H, PJA1, HMGCS1, C12orf43, SERINC3, ANXA6, HGSNAT, NAPA, VAMP1, APLP1, CHGB, SEH1L, DHDDS, RHBDD2, SLC25A5, DAB1, PLBD2, ZMAT2, PJA2, LYNX1, CNTNAP2, TSPAN7, DNM1L, AP3M2, CHML, DDX25, MLF2, OLFM3, OLA1, TSPYL1, PAK1, PPP2R1A, HOOK1, ENO2, NECAP1, HABP4, PRKCZ, YWHAB, TCERG1, NSF, ITFG1, NOVA1, ATP6V1G2, CAMKK2, RBFOX1, LANCL2, LRRC49, TPI1, TCF25, MAP1B, MANEAL, ACP1, TSNAX, RNMT, TMEM121, COPG1, MAPK8IP3, GLRB, BDNF, NPTN, STMN2, TUBB2B, OLFM1, ATP9A, CDK16, IMMT, PREPL, RAB40C, PTPRN, PCMT1, TASP1, EID1, SH3BP5, OPA1, ATP6V0E2, EPB41L3, POLR3C, ICA1, ASNS, AGK, HCCS, GAS7, ERICH3, YWHAZ, DCTN1, SVOP, RTN3, KCNIP4, ATCAY, APLP2, TUBA1A, TRMT10C, KCNAB1, VAMP2, SYT1, CPLX2, SCN2A, ST8SIA5, UBE2V2, FEZ1, EEF1A2, PEX19, ARL8B, CALM3, RBM3, ATP6V1B2, GNAO1, TMSB10, FGF13, EMC4, CCDC85A, FBXO9, SYNCRIP, DPP6, SNAP25, MAPK8IP2, TRIM37, NXPH3, PSMB7, RAB15, SEZ6L2, KCNC1, GPM6A, DNAJC5, MAP2K1, ADCYAP1

Column: pone.0291995.s003.xlsx-common_down_genes_in_AD_v_model-m57_insm1
Genes (171): SCG2, CBLN4, UBE2N, DENR, SEPTIN6, HCCS, SGIP1, INA, TRIM37, STK32C, PJA2, FAM131A, DCLK1, SLC4A8, CHMP2A, JAZF1, ARPC5L, GET1, NSF, GABRG2, GNAS, PTPRN, CFAP263, ATRN, APLP1, COPG1, PITPNA, GNB5, ZCCHC12, GALNT11, TAF9B, SV2A, VLDLR, OSBPL10, UCHL1, ATP6V1E1, MLLT11, PLD3, CHRNB2, GRIK1, RAB3B, STXBP1, FAXC, FGF12, STX1A, SYP, GPRASP1, RALYL, TMEM121B, SVOP, KCNIP3, SCG5, TMEM169, PPP2R2C, MED31, BEX2, GRIA2, DDX25, PTPRR, ADAM23, RTN1, CADPS, SEZ6L, ACSL6, TRAPPC2L, C2orf80, GAP43, DCTN3, NME1, EMC9, CPLX1, NAP1L5, CHMP4B, FBXO9, SLIT3, ROGDI, BRSK2, ATP1B1, OLFM1, MANEAL, SYNGR3, SCG3, WIF1, SYN2, PRKCZ, SYT1, GALNT9, MYT1L, AK5, CAMKK2, ARHGAP20, BDH1, TMEM59L, TIMM17A, ATP2B2, AGAP2, NRSN2, LGALS8, KLC1, CHGB, DPP6, MAPK8IP2, GRIPAP1, RUNDC3A, RNF112, SLC30A9, CCDC184, STMN3, ATP6V1B2, SSTR1, SEZ6L2, RASGRP1, ELAPOR1, ATP6V0D1, RGS4, VGF, CMAS, GABRB3, CELF4, SYT13, QPCT, NSG2, CARTPT, GNAO1, SYN1, AP3B2, NECAP1, NRXN3, CCKBR, NPTX1, CRMP1, MARCHF4, VAMP2, CALY, BDNF, DPP10, RGS7, SGSM1, PNMA1, PRNP, GNG3, RIIAD1, KCNIP1, NPTXR, ATCAY, TOR1A, KALRN, PRKCB, TOLLIP, TRIM9, PREPL, LIN7B, GOT1, MED27, NDEL1, ADGRB2, PLEKHB2, FABP3, GPR158, TAGLN3, GDAP1, DDT, CKMT1A, TRO, KIAA0513, MRPS21, PACSIN1, PCLO, ENO2, EEF1A2, SYT11

Column: pone.0291995.s003.xlsx-common_down_genes_in_AD_v_model-m233_xbp1
Genes (106): ZFAND2A, ASTN1, NRIP3, MORN4, KALRN, CHCHD6, BDH1, SNCA, PNKD, TAGLN3, LARGE1, UBE2T, RASGRF1, SLC25A44, NEUROD6, FABP3, OCIAD1, DAB1, KIAA0513, NXPH3, EPHA5, R3HDM1, SST, CALB1, MAPK8, KIFC2, LHX6, SMIM29, CNTNAP2, KCNIP1, ATP1A3, SLC16A7, DYNC1I1, RFK, NGEF, SYT11, CHAF1B, MYO5B, KCNK1, RTN4IP1, TM7SF2, TUBA4A, CCKBR, GRIA1, SLC6A1, FGF12, MRPL15, PGK1, CALM3, PFKM, LRRC20, HCN1, VIPAS39, YPEL1, HSPB3, UBAP2L, CORO2B, MACROD2, DHDDS, LANCL1, PPP2R2B, ARHGAP20, EPHA4, PDE2A, ATP2B2, GRB14, WDR54, PLEKHB2, ARPP21, TXN, ST8SIA5, ADD2, PCMT1, BCL11A, HPCA, JPT1, MAST3, SNCB, OSBPL10, PPP1R14C, CELF2, CAMK4, CPLX2, CPLX1, YWHAZ, PARM1, MGST3, GABRB3, GNAO1, RGS4, DLX1, LRRTM1, MEF2D, RUNDC3A, SLC6A17, PRKCZ, ST6GALNAC5, RAB15, CDH13, CCNH, GLRB, CA4, THOC7, NRGN, APEX1, SCG3
